Gene lists read by software from the paper's tables and supplementary files (Rummagene). Names were converted to human gene symbols, whatever the organism studied; row order is not kept.

Genes (9): MT-ND3, MAB21L3, MT-ND1, DIO3, MT-ND2, DIO2, CENPX, UBA7, ACKR2
Column: IWJ-19-1253.nxml--Sample
Caption: to judge the down‐regulation and up‐regulation of RNAs (FDR <0.05). According to this standard, 35**4**  The top 40 upregulated and downregulated circular RNAs in diabetic mellitus vs non−diabetes mellitusPHC3USP3DENND4CMTMR1CDYLPARP9GFI1BNUP88SPG7KIAA1841SIK3RAB18R3HDM2CHEK2PHF20CDK7DLEU2NBR1CNOT6KIAA1715MBNL3OGDHCFAP44LNX2UBP1TMEM116RP11‐23J9.4RP11‐274B21.4AXIN1C2orf76RP11−706O15.1ATF7IP2CCDC22DLGAP5SOX6MAPRE2CNOT4DROSHATRIP11CBFA2T2

Genes (36): SANBR, NUP88, DROSHA, SOX6, LNX2, SIK3, LNPK, DLGAP5, PHC3, OGDH, CCDC22, CDK7, CBFA2T2, MTMR1, ATF7IP2, DENND4C, CNOT6, TRIP11, PARP9, RAB18, CFAP44, CDYL, SPG7, C2orf76, PHF20, CHEK2, AXIN1, UBP1, MBNL3, NBR1, MAPRE2, CNOT4, TMEM116, GFI1B, R3HDM2, USP3
Column: IWJ-19-1253.nxml--Gene_name

Paper: PMC9284653
